Paper: PMC13814955
Gene lists read by software from the paper's tables and supplementary files (Rummagene). Names were converted to human gene symbols, whatever the organism studied; row order is not kept.

Column: 10384_2026_1412_MOESM6_ESM.docx-0-Previously_Reported_locus_3
Genes (263): ABCA4 ACSS1 ADAMTS20 ADAMTSL1 ADCY5 ADGRL3 AGR3 AKAP6 ANK3 ANKRD1 ANKRD9 AP5B1 APH1B API5 ARHGAP32 ARID2 ARID5B ARMS2 ASAP1 ASCC2 ATP6V1E2 AUTS2 BAHD1 BARHL2 BCAS3 BCL11A BEND4 BICC1 BICRAL BIRC6 BMP2 BMP4 C1GALT1 C6 CABP2 CABP5 CADM2 CALN1 CAMK2N1 CCND1 CD47 CD55 CDK12 CDKN1B CDRT15 CHRNB1 CLU CLVS2 CMC1 CNDP2 COBL COL4A3 COL5A1 CPSF2 CREB3L2 CRYGN CSNK1G3 CTNNA2 CTNND2 CWC27 DACH1 DAGLA DENND5B DLC1 DLG2 DLK1 DNAJC13 DPEP3 DRD1 DSCAM DSCAML1 DYNLRB2 EBF1 EIF2S2 EPHB2 ERC2 ERG EVC EXD2 EXOC6 FAM13A FAM76B FAR2 FAT3 FBN1 FBN2 FBN3 FBXO7 FHIT FLT1 FRMPD2 GABRB3 GALNT15 GCKR GJD2 GLI3 GPC6 GPD2 GRAMD1B GRIA4 GRIN2A GUF1 HAT1 HDGF HHIP HIVEP3 HRG HS6ST3 IFRD1 IFT54 IGF1 IGSF11 ITPKB ITPR2 KATNAL1 KAZALD1 KCNA4 KCNMA1 KCNQ5 KIF3A KIRREL1 KLF12 KLHDC8A KPNA2 KSR2 LATS2 LCORL LIN37 LMO4 LOXL1 LRRC38 LRRC4C LRRFIP2 LY86 MAD1L1 MAD2L1 MAGI1 MAP3K1 MBD5 MEX3B MICU1 MMP2 MOB2 MTHFD1L MVB12B MYO5B NBEAL2 NCK1 NEDD4 NFIA NIN NKX2-2 NOG NRIP1 NTM NUFIP1 OCA2 OTX2 PALM2AKAP2 PAPPA2 PCBP3 PCDH18 PCDH9 PCLO PDE11A PDK4 PEAK1 PHACTR3 PHF19 PI15 PIK3R4 PLA2G6 PLAG1 PLCZ1 PPP4R2 PRL PROX1 PRSS56 PTPRF PTPRR PZP RASGRF1 RASSF2 RBFOX1 RBMS3 RBX1 RCBTB1 RCN1 RELT RGMA RGR RIMBP2 RORA RORB RPGRIP1 RRAS2 RRP1B SCN2A SETMAR SGK1 SH3YL1 SHISA6 SIX1 SLC14A2 SLC45A4 SLC4A11 SLC4A4 SLC6A1 SLC6A13 SMAD6 SMIM21 SNAP91 SNTB1 SOX7 SPI1 SPPL3 ST3GAL4 ST8SIA1 STK35 STON1-GTF2A1L SUSD5 SYT14 TAFA4 TCF19 TCF4 TCL1B TCP11L2 TENM3 TENT5A TFAP2B TGFBR1 THBS4 THRB TLL1 TMEM119 TMEM72 TOR1AIP1 TOX TRPM1 TSC22D2 TSHZ3 TTC8 TYRP1 UBQLN1 ULK4 UTRN VAV3 WWOX XPO6 YBX3 YIPF5 ZGPAT ZHX3 ZIC5 ZKSCAN8 ZMAT3 ZMAT4 ZNF140 ZNF281 ZNF366 ZNF521 ZP4 ZZEF1
